Source: Rummagene, which extracts columns of genes from supplementary tables. Genes are given as human symbols even where the study used another organism, and not in the table's order.

Genes (11): HDAC1 HDAC10 HDAC11 HDAC2 HDAC3 HDAC4 HDAC5 HDAC6 HDAC7 HDAC8 HDAC9
Column: v1.xml-Table_1-HDAC

Paper: PMC4043339
